Paper: PMC7390822
Gene lists read by software from the paper's tables and supplementary files (Rummagene). Names were converted to human gene symbols, whatever the organism studied; row order is not kept.

Column: fimmu-11-01366.nxml--Unnamed_1
Caption: to bind to the corresponding HLA alleles with high affinity (IC50 <500 nmol/L) (Supplementary **Table 1**)  HLA-A*11:01 restricted candidate neoantigens validated in IFN-γ ELISPOT assayGeneEGFRTP53DENND6BAP2M1POLA2TTC37
Genes (8): C5, C9, C7, C3, C4A, C6, PSMD1, C2

Column: fimmu-11-01366.nxml--Unnamed_2
Genes (6): SKIC3, AP2M1, DENND6B, POLA2, EGFR, TP53

Column: Table_1.XLSX-Sheet1-Unnamed_1
Caption: likely to bind to the corresponding HLA alleles with high affinity (IC50 <500 nmol/L) (**Supplementary Table 1**)  Click here for additional data file
Genes (28): CD300C, TAF15, IRAG1, TP53, TBC1D32, OR5K2, PRDM11, POLA2, ATP6V1C2, EYS, DENND6B, AP2M1, RNF123, MUC3A, AMZ1, EGFR, TMEM200C, TRPV4, PRKACG, GPRIN1, KIF20A, SKIC3, TDRD3, LRTOMT, KRTAP13-3, ZNF716, WNT11, SHPRH
